Paper: PMC11142732
Gene lists read by software from the paper's tables and supplementary files (Rummagene). Names were converted to human gene symbols, whatever the organism studied; row order is not kept.

Column: jci-134-173892-s172.xls-Figure_3F-motif_name
Genes (590): ALX3, ARGFX, ARNT2, ASCL1, ATF2, ATF3, ATF4, ATF6, ATF7, ATOH7, BACH1, BACH2, BARHL1, BARHL2, BARX1, BARX2, BATF, BATF3, BCL6, BCL6B, BHLHA15, BHLHE22, BHLHE23, BHLHE40, BHLHE41, BNC2, BSX, CDX1, CDX2, CDX4, CEBPA, CEBPB, CEBPD, CEBPE, CEBPG, CLOCK, CREB1, CREB3, CREB3L1, CREB3L4, CREM, CTCF, CTCFL, CUX1, CUX2, DBP, DLX1, DLX6, DMRT3, DMRTA1, DMRTA2, DMRTC2, DPRX, DRGX, DUX4, DUXA, E2F1, E2F2, E2F3, E2F4, E2F6, E2F7, E2F8, EBF1, EBF3, EGR1, EGR2, EGR3, EGR4, EHF, ELF1, ELF2, ELF3, ELF4, ELK1, ELK3, ELK4, EMX1, EMX2, EN1, EN2, EOMES, ERF, ESR1, ESR2, ESRRA, ESRRB, ESX1, ETS1, ETS2, ETV1, ETV2, ETV3, ETV4, ETV5, ETV6, ETV7, EVX1, EVX2, FERD3L, FEV, FIGLA, FLI1, FOS, FOSL1, FOSL2, FOXA1, FOXA2, FOXA3, FOXB1, FOXC1, FOXC2, FOXD1, FOXD2, FOXD3, FOXE1, FOXF2, FOXG1, FOXH1, FOXI1, FOXK1, FOXK2, FOXL1, FOXN3, FOXO4, FOXO6, FOXP1, FOXP2, FOXP3, GABPA, GATA1, GATA2, GATA4, GATA5, GATA6, GBX1, GBX2, GCM1, GCM2, GFI1, GLI3, GLIS1, GLIS2, GLIS3, GMEB2, GRHL1, GRHL2, GSC, GSC2, GSX1, GSX2, HAND2, HES1, HES2, HES5, HES6, HES7, HESX1, HEY1, HEY2, HIC2, HIF1A, HINFP, HLF, HMBOX1, HNF1A, HNF1B, HNF4A, HNF4G, HOXA1, HOXA10, HOXA2, HOXA4, HOXA5, HOXA6, HOXA7, HOXA9, HOXB13, HOXB2, HOXB3, HOXB4, HOXB5, HOXB6, HOXB7, HOXB8, HOXB9, HOXC10, HOXC11, HOXC12, HOXC13, HOXC4, HOXC8, HOXC9, HOXD10, HOXD11, HOXD12, HOXD3, HOXD4, HOXD8, HOXD9, HSF1, HSF2, HSF4, IKZF1, INSM1, IRF2, IRF3, IRF4, IRF5, IRF6, IRF7, IRF8, IRF9, ISL2, ISX, JDP2, JUN, JUNB, JUND, KLF1, KLF10, KLF11, KLF12, KLF13, KLF14, KLF15, KLF16, KLF17, KLF2, KLF3, KLF4, KLF5, KLF6, KLF7, KLF9, LBX1, LBX2, LHX2, LHX5, LHX6, LHX9, LIN54, LMX1A, LMX1B, MAF, MAFA, MAFF, MAFK, MAX, MAZ, MEF2A, MEF2B, MEF2C, MEF2D, MEIS1, MEIS2, MEIS3, MEOX1, MEOX2, MGA, MITF, MIXL1, MLX, MLXIPL, MNT, MNX1, MSANTD3, MSC, MSX1, MSX2, MTF1, MXI1, MYB, MYBL1, MYBL2, MYC, MYCN, MYF5, MYF6, MYOD1, MYOG, MZF1, NEUROD1, NEUROG1, NEUROG2, NFATC3, NFATC4, NFE2, NFIA, NFIB, NFIC, NFIL3, NFIX, NFKB1, NFKB2, NFYA, NFYB, NFYC, NHLH1, NHLH2, NKX2-2, NKX2-3, NKX2-4, NKX2-5, NKX2-8, NKX6-1, NKX6-2, NKX6-3, NOTO, NR1D1, NR1D2, NR1I2, NR1I3, NR2C1, NR2C2, NR2F1, NR2F2, NR2F6, NR3C1, NR3C2, NR4A1, NR4A2, NR5A1, NR6A1, NRL, OLIG1, OLIG2, OLIG3, ONECUT1, ONECUT2, ONECUT3, OSR1, OSR2, OTX1, OTX2, OVOL1, OVOL2, PATZ1, PAX1, PAX2, PAX3, PAX4, PAX5, PAX6, PAX9, PBX1, PBX2, PBX3, PDX1, PHOX2A, PHOX2B, PITX1, PITX2, PITX3, PKNOX1, PKNOX2, PLAG1, PLAGL2, POU1F1, POU2F1, POU2F2, POU2F3, POU3F1, POU3F2, POU3F3, POU3F4, POU4F1, POU4F2, POU4F3, POU5F1, POU5F1B, POU6F1, POU6F2, PPARD, PPARG, PRDM1, PRDM9, PROP1, PROX1, PRRX1, PRRX2, RARA, RARB, RARG, RAX, RAX2, RBPJ, REL, RELA, RELB, REST, RFX1, RFX2, RFX3, RFX4, RFX5, RFX7, RHOXF1, RORA, RORB, RORC, RREB1, RUNX2, RUNX3, RXRB, RXRG, SATB1, SCRT1, SCRT2, SHOX, SIX1, SIX2, SMAD2, SMAD3, SMAD5, SNAI1, SNAI2, SNAI3, SOHLH2, SOX10, SOX12, SOX13, SOX14, SOX15, SOX18, SOX2, SOX21, SOX4, SOX8, SOX9, SP1, SP2, SP3, SP4, SP5, SP8, SP9, SPDEF, SPIB, SPIC, SREBF1, SREBF2, SRF, SRY, STAT1, STAT3, TBP, TBR1, TBX1, TBX15, TBX18, TBX19, TBX2, TBX20, TBX21, TBX3, TBX4, TBX5, TBXT, TCF12, TCF21, TCF3, TCF4, TCF7, TCF7L1, TCF7L2, TCFL5, TEAD1, TEAD2, TEAD3, TEAD4, TEF, TFAP2A, TFAP2B, TFAP2C, TFAP2E, TFAP4, TFCP2, TFDP1, TFE3, TFEB, TFEC, TGIF1, TGIF2, TGIF2LX, TGIF2LY, THAP1, THRA, THRB, TLX2, TP53, TP63, TP73, TRPS1, TWIST1, UNCX, USF1, USF2, VAX1, VAX2, VENTX, VEZF1, VSX1, VSX2, XBP1, YY2, ZBED1, ZBED2, ZBTB12, ZBTB14, ZBTB18, ZBTB26, ZBTB32, ZBTB33, ZBTB6, ZBTB7A, ZBTB7B, ZBTB7C, ZEB1, ZFP14, ZFP42, ZFP57, ZIC1, ZIC4, ZIC5, ZIM3, ZKSCAN1, ZKSCAN3, ZKSCAN5, ZNF135, ZNF136, ZNF140, ZNF143, ZNF148, ZNF16, ZNF189, ZNF211, ZNF214, ZNF24, ZNF257, ZNF263, ZNF274, ZNF281, ZNF282, ZNF317, ZNF320, ZNF324, ZNF331, ZNF341, ZNF343, ZNF354A, ZNF354C, ZNF382, ZNF384, ZNF410, ZNF416, ZNF417, ZNF418, ZNF449, ZNF454, ZNF460, ZNF528, ZNF530, ZNF549, ZNF574, ZNF582, ZNF610, ZNF652, ZNF667, ZNF669, ZNF675, ZNF680, ZNF682, ZNF684, ZNF692, ZNF701, ZNF707, ZNF708, ZNF740, ZNF75D, ZNF76, ZNF768, ZNF784, ZNF8, ZNF816, ZNF85, ZNF93, ZSCAN29, ZSCAN31, ZSCAN4

Column: jci-134-173892-s172.xls-Figure_4A-gene
Genes (1450): AAK1, ABCA4, ABHD14A, ABI2, ACP1, ACTB, ACTG1, ACYP2, ADCY1, ADD1, ADGRB3, ADGRL2, ADGRL3, ADGRV1, ADH5, ADK, AFF1, AGAP1, AGTPBP1, AHCYL1, AHI1, AIPL1, AKAP13, AKAP9, ALDOC, ALK, ALKBH7, AMER2, ANAPC11, ANAPC16, ANK2, ANK3, ANKRD12, ANKRD33B, ANO2, ANP32A, ANP32B, ANP32E, AP2B1, AP2M1, AP2S1, APEX1, APLP2, APP, ARB2A, ARF1, ARF4, ARFGEF1, ARGLU1, ARHGAP32, ARHGAP42, ARHGAP5, ARHGEF9, ARID1B, ARID2, ARIH1, ARL13B, ARL15, ARL3, ARL4D, ARL5A, ARL6, ARL6IP1, ARL6IP4, ARL6IP5, ARLN, ARMC9, ARPC2, ARPC3, ARPP19, ARR3, ASH1L, ASIC2, ASPH, ATF4, ATP1A3, ATP1B1, ATP1B2, ATP2B1, ATP5F1A, ATP5F1B, ATP5F1C, ATP5F1D, ATP5F1E, ATP5IF1, ATP5MC1, ATP5MC2, ATP5MC3, ATP5ME, ATP5MF, ATP5MG, ATP5MJ, ATP5MK, ATP5PB, ATP5PD, ATP5PF, ATP5PO, ATP6V0B, ATP6V0C, ATP6V1D, ATP6V1F, ATP6V1G1, ATRAID, ATRX, ATXN1, ATXN10, AURKAIP1, AUTS2, BACH2, BAG1, BANF1, BASP1, BAZ2B, BBLN, BBS9, BBX, BCAS2, BCAS3, BCL2L1, BCLAF1, BEX1, BEX2, BEX3, BEX4, BICD1, BIRC6, BLOC1S1, BMPR2, BNIP3, BNIP3L, BPTF, BRAF, BRI3, BRK1, BRWD1, BSG, BTBD9, BTF3, BTG1, BTG2, C11orf58, C12orf57, C18orf32, C19orf53, C1QBP, C1orf122, CA2, CABP5, CACNA2D1, CACNB2, CADM1, CADM2, CADPS, CALM1, CALM2, CALM3, CALR, CAMK1D, CAMK2D, CAMLG, CAMTA1, CANX, CAPZB, CASZ1, CBX1, CBX3, CBX5, CC2D2A, CCDC181, CCDC28B, CCDC34, CCDC82, CCDC85B, CCDC88A, CCDC91, CCNI, CCNY, CCPG1, CCSER1, CCT2, CCT3, CCT4, CCT5, CCT6A, CCT7, CCT8, CD63, CD81, CDC42, CDC42BPA, CDH2, CDH20, CDHR1, CDK13, CDKN1C, CDON, CECR2, CELF1, CELF2, CENPV, CEP112, CEP57, CFDP1, CFL1, CGGBP1, CHCHD10, CHCHD2, CHD2, CHD4, CHD7, CHD9, CHMP2A, CHMP5, CHRNA3, CIAO2B, CIRBP, CIRSR, CISD1, CKB, CKS2, CLASP1, CLASP2, CLNS1A, CLSTN1, CLTA, CLTC, CMSS1, CNBP, CNGB1, CNPY2, CNTN1, CNTN5, COA1, COBLL1, COG5, COMMD1, COMMD6, COPB2, COPE, COPS9, COTL1, COX14, COX16, COX17, COX20, COX4I1, COX5A, COX5B, COX6A1, COX6B1, COX6C, COX7A2, COX7A2L, COX7B, COX7C, COX8A, COXFA4, CPE, CPLX4, CRABP2, CRACD, CRB1, CRX, CSRNP3, CSRP2, CST3, CSTB, CTBP2, CTNND2, CUL1, CUL3, CUTA, CUX1, CWC15, CXXC5, CYC1, CYCS, CYP51A1, DAAM1, DACH1, DAD1, DAP3, DAPL1, DARS1, DBI, DCAF7, DCBLD2, DCLK1, DCT, DCTN2, DCTN3, DDAH2, DDB1, DDIT3, DDT, DDX17, DDX18, DDX24, DDX46, DDX5, DDX50, DEK, DENND2B, DENND4A, DENND5B, DERA, DHPS, DHRS7, DHX36, DLG1, DLG2, DMD, DNAJA1, DNAJB6, DNAJC1, DNAJC8, DNM1L, DOCK3, DPP10, DPYSL3, DRAP1, DST, DSTN, DUT, DYNC1H1, DYNC1I2, DYNC2H1, DYNLL1, DYNLRB1, DYNLT1, DYNLT2B, DZIP3, EAPP, EBPL, ECHDC2, ECI1, EDF1, EDIL3, EEF1A1, EEF1B2, EEF1D, EEF1G, EEF2, EFR3A, EGFLAM, EGR1, EID1, EIF1, EIF1AX, EIF1B, EIF2S2, EIF3A, EIF3E, EIF3F, EIF3I, EIF3K, EIF3M, EIF4A1, EIF4A2, EIF4G2, EIF4G3, EIF5, EIF5A, EIF5B, ELOB, ELOC, ELOVL4, EMC6, EMC7, EML1, EML5, ENAH, ENO1, ENO2, ENSA, ENY2, EPB41, EPB41L2, EPB41L5, EPC1, EPRS1, EPS8, ERC1, ERC2, ERH, ERP29, ESD, ESRRG, ETFB, EVL, EXOC4, EXOC6B, EXT1, EYS, FABP7, FAF1, FAM133B, FAM13A, FAM161A, FAM162A, FAU, FBXL17, FCHSD2, FER, FGD4, FHOD3, FKBP3, FMC1, FMN1, FNBP4, FNDC3A, FNIP1, FOS, FOXO3, FRMD4A, FRMD4B, FRMPD1, FRYL, FSD1L, FSTL5, FTH1, FTL, FUBP1, FUS, FXR1, FZD3, GABARAP, GABARAPL2, GADD45A, GADD45G, GADD45GIP1, GALNT13, GAPDH, GET1, GHITM, GLCCI1, GLO1, GLRX5, GLS, GNAI3, GNAS, GNAT1, GNB1, GNB3, GNG5, GNGT1, GNGT2, GOLGA4, GOLGB1, GPBP1, GPC6, GPHN, GPM6A, GPM6B, GPR137C, GPR160, GPX4, GRAMD1B, GRIP1, GSE1, GSK3B, GSTP1, GTF2A2, GTF2H5, GTF2I, GTF3C6, GUCA1B, GUCA1C, GUK1, H1-10, H2AJ, H2AZ1, H2AZ2, H3-3A, H3-3B, H4C3, HACD3, HAGH, HAX1, HCN1, HDGFL3, HEBP2, HEG1, HES1, HES6, HIBCH, HIF1A, HIGD2A, HINT1, HIPK2, HLTF, HMGA1, HMGB1, HMGB2, HMGN1, HMGN2, HMGN3, HNRNPA1, HNRNPA2B1, HNRNPA3, HNRNPC, HNRNPD, HNRNPDL, HNRNPF, HNRNPH3, HNRNPK, HNRNPM, HNRNPR, HNRNPU, HSBP1, HSP90AA1, HSP90AB1, HSP90B1, HSPA4, HSPA5, HSPA8, HSPD1, HSPE1, IER2, IER3IP1, IFI27L2, IFT22, IFT43, IFT57, IGF1R, IGF2BP2, IGFBP2, IK, ILF2, IMMP2L, IMPG1, IMPG2, IQGAP2, IQSEC1, ITFG1, ITM2B, ITM2C, ITSN1, JAK1, JARID2, JMJD1C, JPT1, JTB, JUN, JUND, KALRN, KANK1, KCNB1, KCNB2, KCNIP4, KCNT2, KCNV2, KDELR1, KDM2A, KDM4C, KDM5B, KGD4, KIAA0825, KIAA1217, KIAA1958, KIDINS220, KIF1A, KIF1B, KIF21A, KIF2A, KIF5B, KIFAP3, KLC1, KLHL23, KMT2A, KMT2C, KPNA2, KPNA3, KPNB1, KRT10, KRTCAP2, LAMTOR4, LAMTOR5, LAPTM4B, LARGE1, LBH, LCORL, LDHA, LDHB, LDLRAD4, LGR4, LHFPL3, LIMCH1, LMAN1, LMOD1, LRBA, LSM14A, LSM3, LSM4, LSM5, LSM7, LTAP1, LUC7L2, LUC7L3, LYPLA1, LYST, MAB21L1, MACF1, MACROD2, MACROH2A1, MAGED2, MAGI1, MAGI2, MAGI3, MAK, MAML2, MAML3, MAN1A2, MAP1B, MAP1LC3A, MAP1LC3B, MAP2, MAP2K2, MAP3K13, MAP4, MAP4K3, MAP7, MARCKS, MARK3, MAZ, MBD5, MBNL2, MCC, MDH1, MDH2, MDK, MED13L, MEF2A, MEGF9, MEIS1, MEIS2, METAP2, METRN, METTL9, MGST3, MIB1, MICOS10, MIF, MINDY2, MKLN1, MLF2, MLLT10, MLLT11, MNAT1, MORF4L1, MORF4L2, MPC2, MPHOSPH8, MPP4, MPPED2, MRFAP1, MRPL14, MRPL15, MRPL20, MRPL21, MRPL33, MRPL34, MRPL41, MRPL51, MRPL52, MRPL54, MRPL57, MRPS21, MRPS24, MSI1, MSI2, MT-ATP6, MT-ATP8, MT-CO1, MT-CO2, MT-CO3, MT-CYB, MT-ND1, MT-ND2, MT-ND3, MT-ND4, MT-ND4L, MT-ND5, MT-ND6, MTDH, MTFR1, MTPN, MTX2, MXRA7, MYCBP2, MYH10, MYL12B, MYL4, MYL6, MYL6B, MYO3B, MYO9A, MZT2B, N4BP2L2, NAA38, NACA, NALF1, NAP1L1, NAP1L4, NBDY, NBEA, NCAM1, NCKAP5, NCOA1, NCOA2, NDFIP1, NDN, NDRG3, NDUFA1, NDUFA11, NDUFA12, NDUFA13, NDUFA2, NDUFA3, NDUFA5, NDUFA6, NDUFA7, NDUFA8, NDUFAB1, NDUFAF3, NDUFB1, NDUFB10, NDUFB11, NDUFB2, NDUFB3, NDUFB4, NDUFB5, NDUFB6, NDUFB7, NDUFB8, NDUFB9, NDUFC1, NDUFC2, NDUFS1, NDUFS2, NDUFS3, NDUFS4, NDUFS5, NDUFS6, NDUFS7, NDUFS8, NDUFV1, NDUFV2, NDUFV3, NEDD4L, NEDD8, NEGR1, NEUROD1, NEUROD4, NFAT5, NGRN, NHP2, NHSL1, NICOL1, NKTR, NLGN1, NLK, NME1, NME2, NME7, NOL7, NOP10, NOP53, NPM1, NR2E3, NR2F1, NR2F6, NRCAM, NRDC, NREP, NRG1, NRIP1, NRL, NRN1, NRXN3, NSA2, NSD2, NSD3, NSMCE2, NTM, NUCB2, NUCKS1, NUCLEOLIN, NUDC, OAZ1, OCIAD1, OCIAD2, ODC1, OGA, OLA1, OSBP2, OSBPL8, OSBPL9, OST4, OTX2, OXR1, P4HA1, PABPC1, PAFAH1B1, PAFAH1B3, PAIP2, PAK1, PAK2, PALLD, PAPOLA, PARD3, PARD6B, PARK7, PARP1, PBRM1, PBX1, PBX3, PCBP2, PCBP3, PCCA, PCDH15, PCDH7, PCDH9, PCLO, PCM1, PCMTD1, PCNP, PCNX4, PCSK1N, PDAP1, PDC, PDCD4, PDCD5, PDE1C, PDE4D, PDE6G, PDE6H, PDHA1, PDIA3, PDIA6, PDZD2, PEBP1, PET100, PEX5L, PFDN2, PFDN5, PFN1, PGAM1, PGK1, PGP, PGRMC1, PGRMC2, PHB1, PHC2, PHC3, PHF14, PHF20, PHIP, PHLPP1, PHPT1, PHYHIPL, PIAS1, PIBF1, PIK3R1, PIN1, PJA2, PKIB, PKM, PKN2, PKP4, PLCG2, PLEKHA5, PLEKHB1, PNRC1, POLR1D, POLR2G, POLR2I, POLR2J, POLR2K, POLR2L, POMP, POU2F1, PPA1, PPDPF, PPFIA2, PPIA, PPIB, PPIG, PPM1E, PPM1G, PPM1L, PPP1CB, PPP1CC, PPP1R14B, PPP1R9A, PPP2R2B, PPP2R5E, PPP3CA, PPP3R1, PPP4R4, PRCD, PRDM1, PRDX1, PRDX2, PRDX4, PRDX5, PRDX6, PRELID1, PRELID2, PRH1, PRICKLE2, PRKACB, PRKDC, PRKN, PROM1, PRP4K, PRPF40A, PRPH2, PRRC2C, PRXL2A, PSAP, PSD3, PSIP1, PSMA1, PSMA2, PSMA3, PSMA4, PSMA6, PSMA7, PSMB1, PSMB2, PSMB3, PSMB4, PSMB5, PSMB6, PSMB7, PSMC6, PSMD7, PSMD8, PTEN, PTGES3, PTMA, PTMS, PTP4A3, PTPN13, PTPRA, PTPRD, PTTG1, PUM1, PUM2, PUM3, QKI, R3HDM2, RAB11A, RAB14, RAB1A, RAB28, RAB2A, RABAC1, RABEP1, RABGEF1, RAC1, RACK1, RAD21, RAD23A, RAD23B, RALA, RALGAPA1, RALGPS2, RAN, RANBP1, RAP1GDS1, RASAL2, RASGRF2, RAX, RAX2, RBIS, RBM39, RBM4, RBM8A, RBMX, RBP1, RBP3, RBPJ, RBX1, RC3H1, RCN2, RCVRN, RD3, RDX, REEP5, RERE, REV3L, RFX3, RGS9, RHEB, RHOA, RHOBTB1, RHOBTB3, RHOT1, RICTOR, RIMS2, RNASEK, RNF130, RNF145, RNF150, RNF7, RNH1, RNMT, RO60, ROBO2, ROCK1, ROM1, ROMO1, RORA, RORB, RP1, RPAIN, RPGRIP1, RPL10, RPL10A, RPL11, RPL13, RPL13A, RPL14, RPL18, RPL18A, RPL19, RPL22, RPL23, RPL23A, RPL24, RPL26, RPL27, RPL27A, RPL28, RPL29, RPL3, RPL30, RPL31, RPL32, RPL34, RPL35, RPL35A, RPL36, RPL36A, RPL36AL, RPL37, RPL37A, RPL38, RPL39, RPL4, RPL41, RPL5, RPL6, RPL7, RPL7A, RPL8, RPL9, RPLP1, RPLP2, RPN2, RPS11, RPS12, RPS13, RPS14, RPS15, RPS15A, RPS16, RPS17, RPS18, RPS19, RPS19BP1, RPS2, RPS21, RPS23, RPS24, RPS25, RPS26, RPS27, RPS27A, RPS27L, RPS28, RPS29, RPS3, RPS3A, RPS4X, RPS6, RPS7, RPS8, RPS9, RPSA, RRAD, RS1, RSBN1L, RSF1, RSL24D1, RSRC2, RTBDN, RTN1, RTN3, RTN4, RTRAF, RUFY3, RWDD1, RXRG, SAMD12, SAP18, SARAF, SAT2, SBF2, SCAF11, SCAMP1, SCAND1, SCAPER, SCARB2, SCFD1, SCG3, SCLT1, SCP2, SDK1, SEC11A, SEC11C, SEC61B, SEC61G, SEC62, SECISBP2, SELENOH, SELENOK, SELENOW, SEM1, SEMA3A, SEMA6D, SEPTIN2, SEPTIN4, SERBP1, SERF2, SERINC1, SERPINF1, SET, SEZ6L2, SF1, SF3B2, SF3B5, SF3B6, SFRP2, SGIP1, SH3BGRL3, SH3GL2, SHROOM3, SIK2, SIK3, SINHCAF, SIX3, SIX6, SKA2, SKIL, SKP1, SLC12A2, SLC16A1, SLC17A7, SLC1A2, SLC24A2, SLC25A13, SLC25A3, SLC25A36, SLC25A4, SLC25A5, SLC25A6, SLC2A1, SLC35F1, SLC38A1, SLC38A5, SLC4A7, SLC8A1, SLIRP, SLTM, SMAD2, SMAP1, SMARCA1, SMARCA5, SMARCE1, SMC3, SMC4, SMDT1, SMIM26, SMYD3, SNAP25, SNAP91, SND1, SNF8, SNRPB, SNRPB2, SNRPD1, SNRPD2, SNRPE, SNRPF, SNRPG, SNRPN, SNU13, SNW1, SNX3, SOD1, SON, SORBS2, SOS1, SOX4, SPAG16, SPAG9, SPCS1, SPCS2, SPIDR, SPTAN1, SPTBN1, SQSTM1, SRGAP3, SRP14, SRP9, SRPK2, SRRM1, SRRM2, SRRM4, SRSF10, SRSF3, SRSF5, SRSF7, SRSF9, SSB, SSBP1, SSBP2, SSBP3, SSH2, SSR2, SSR4, SSX2IP, ST13, STAG1, STAG2, STAU2, STK33, STMN1, STMP1, STRADB, STRAP, STRBP, STX3, STXBP1, STXBP5L, SUB1, SUMO1, SUMO2, SUPT3H, SV2B, SVBP, SYNDIG1, SYNE2, SYP, SYT1, TAF15, TAF7, TAFA4, TALDO1, TAX1BP1, TBC1D5, TBCA, TCAF1, TCEA1, TCEAL4, TCEAL9, TCF12, TCF25, TCF4, TEAD1, TECR, TERF2IP, TET1, TFDP2, THOC2, THOC7, THRAP3, THRB, THSD7A, TIMM8B, TLCD3B, TLE5, TLK1, TMA7, TMBIM4, TMCO1, TMEM108, TMEM147, TMEM14B, TMEM14C, TMEM230, TMEM244, TMEM256, TMEM258, TMEM50A, TMEM59, TMPO, TMSB10, TMSB4X, TMTC2, TMX4, TNKS, TNRC6A, TNRC6B, TOGARAM1, TOMM20, TOMM5, TOMM6, TOMM7, TOP1, TOP2A, TOP2B, TPD52, TPI1, TPM1, TPR, TPT1, TRA2A, TRAK2, TRAPPC5, TRIM44, TRIR, TRMT112, TSPAN3, TSPAN5, TSPAN7, TTC17, TTC19, TTC28, TTC3, TTC8, TTLL7, TTR, TUBA1A, TUBA1B, TUBA4A, TUBB, TUBB2B, TUBB3, TUBB4B, TUFM, TULP1, TULP4, TUT4, TXN, TXNIP, TXNL1, TXNL4A, U2SURP, UBA2, UBAP1L, UBB, UBC, UBE2B, UBE2D2, UBE2D3, UBE2E2, UBE2E3, UBE2H, UBE2K, UBE2L3, UBE2M, UBE2S, UBE2V2, UBL5, UBR5, UBXN1, UBXN4, UCHL1, UFC1, UGCG, UMAD1, UNC119, UNC13B, UPF3A, UQCC2, UQCR10, UQCR11, UQCRB, UQCRC2, UQCRFS1, UQCRH, UQCRQ, URI1, USH2A, USP32, USP33, USP34, UXT, VAMP2, VAPA, VBP1, VCL, VCP, VDAC1, VDAC2, VDAC3, VEZT, VGLL4, VIM, VOPP1, VPS13B, VPS28, VPS36, VTN, VXN, WDFY3, WDPCP, WDR83OS, WNK1, WSB1, WWC1, WWOX, XRCC6, YAF2, YBX1, YBX3, YPEL3, YTHDC1, YWHAB, YWHAE, YWHAQ, YWHAZ, YY1, ZBTB20, ZC3H15, ZCCHC7, ZCRB1, ZEB1, ZEB2, ZFAND3, ZFAND6, ZFP36L1, ZMYM2, ZNF292, ZNF302, ZNF326, ZNF385A, ZNF385B, ZNF385D, ZNF428, ZNF536, ZNF609, ZNF644, ZNHIT1, ZSWIM5, ZSWIM6
